Source: Rummagene, which extracts columns of genes from supplementary tables. Genes are given as human symbols even where the study used another organism, and not in the table's order.

Genes (97): APCDD1 TFRC GHRL IL12B SELP MC4R DCTN3 TLR5 IL6 IGF1 AKT1 FARP1 IGFBP3 FOXO1 TLR2 ADRB1 IL4 SGK1 CXCL8 LTBP1 CNR1 DCD NFKB1 AGER DIO1 ZER1 ACTN3 ADIPOR2 TLR4 NUP160 FOXO3 TSC2 IRS1 HSD11B1 GCDH CTSZ GDF15 ADIPOQ MIF EIF3G HSPA1L LY96 IL13 HSPA1B P2RY11 FOXC2 PPARA IFNG VDR CCL2 GNB3 VCAM1 LPIN2 IFNGR1 MT1B IGF2 LEP LPL TNF ADRB3 LTA IL1R1 RETN ACKR3 UCP2 IL1B TNFRSF1B UCP1 MT2A TGFB2 CAMK2B IL1A LY6G5B CFAP70 ALB TGFB1 CD14 IL10 ACE UCP3 LITAF IL18 HYLS1 TAF12 KLHL40 MBL2 CCL5 CRP ICAM1 GPS1 PPARG LEPR APEH NR3C1 NELFCD IFNA2 ADRB2
Column: bjc2011323x1.doc-0-GENE
Caption: Click here for additional data file

Paper: PMC3208484
